Source: Rummagene, which extracts columns of genes from supplementary tables. Genes are given as human symbols even where the study used another organism, and not in the table's order.

Genes (9): ASXL1, CBL, EZH2, JAK2, MPL, SETBP1, SH2B3, TET2, TP53
Column: main.nxml-Table_1-Unnamed_0

Genes (7): CD34, GYPA, ITGA2B, ITGB3, PECAM1, PTPRC, SPN
Column: mmc1.pdf-3-Antibody; mmc2.pdf-80-Antibody

Genes (6): ACTA2, CXCL12, FAP, GAPDH, GLI1, JAK2
Column: mmc1.pdf-28-Gene; mmc2.pdf-105-Gene

Paper: PMC10874863
